Paper: PMC12335792
Source: Rummagene, which extracts columns of genes from supplementary tables. Genes are given as human symbols even where the study used another organism, and not in the table's order.

Column: 12883_2025_4320_MOESM1_ESM.docx-3-No
Genes (5): ATP5PF, F2, F3, F5, F7
